Paper: PMC9235320 (part 2 of 2)
Gene lists read by software from the paper's tables and supplementary files (Rummagene). Names were converted to human gene symbols, whatever the organism studied; row order is not kept.

Column: mmc2.xlsx-ST4_SARS-CoV-2-targeted-gen-Unnamed_14
Genes (6): MFGE8, TIMM10, PPIL3, MUC13, PCSK6, HIGD2A

Column: mmc2.xlsx-ST4_SARS-CoV-2-targeted-gen-Unnamed_15
Genes (8): PPIL3, SIRT5, ACADM, HEG1, HIGD2A, MUC13, GGH, TIMM10

Column: mmc2.xlsx-ST5_353targets-ins-Unnamed_10
Genes (352): RDX, SAAL1, ATP1B1, MRPS2, ZYG11B, MRPS27, PABPC4, TOR1A, JAKMIP1, ECSIT, EIF4E2, SRP19, NARS2, CNTRL, SNIP1, LOX, POR, GOLGA7, BCKDK, COMT, SLC51A, TMEM97, MTARC1, ACAD9, NPC2, SIRT5, CYB5B, LARP7, CSNK2B, SMOC1, SLC49A4, SLC27A2, ALG11, TLE5, HSBP1, AP2M1, ZNF503, MAT2B, TBK1, GORASP1, TAPT1, FAM162A, NUP214, SIGMAR1, CWC27, FAR2, EXOSC3, RPL36, PRKACA, POLA2, ATE1, SLC12A8, DRC9, AUH, CLIP4, NOL10, GOLGA3, CLCC1, AAR2, PIGO, C1orf50, KPNA1, TLR9, DHODH, VPS11, MARK2, NGDN, CHMP2A, NCBP2, DNAJC11, CEP350, RETREG3, MIPOL1, ITGB5, TCF12, MARK3, IDE, RAP1GDS1, NDUFB9, ETFA, CUL2, PTBP2, MTCH1, ITGB1, TARS2, TFRC, AP3B1, RALA, RAB18, ATP5MG, CD86, ZC3H18, TIMM9, GNB1, SCCPDH, LARP1, PCNT, USP13, DCAF7, IMPDH2, PMPCA, MFGE8, RAB14, OS9, SUN2, MAP7D1, NUP88, NEU1, TLE3, PPT1, NAT14, LRCH3, ADGRB1, NGLY1, GLA, ZNF148, COQ8B, BCS1L, ERC1, ERO1B, TIMM29, CEP135, GNG5, AKAP8, MDN1, REEP5, JAK2, VPS39, RAE1, PLOD2, G3BP1, CCDC14, DPY19L1, TSLIG3A, TIMM10B, TIMM10, MEPCE, EDEM3, NOP16, PUSL1, GGH, PLAT, SEPSECS, AP2A2, PLD3, PARP9, MPHOSPH10, PVR, SCARB1, CENPF, ALG5, ERMP1, PTGS1, NPTX1, SLC30A7, MIB1, CCDC86, MELTF, CIT, MRPS25, MUC4, FBXL12, PPIL3, TYSND1, DCTPP1, SLC44A2, PLEKHA5, AKAP9, STOM, HMOX1, PRKAR2B, AGPS, WFS1, NEK9, FKBP10, ALG8, TM4SF19, SCAP, ZC3H7A, GDF15, PMPCB, NUP54, TUBGCP3, SIL1, ERP44, PRKAR2A, PIGX, ADAMTS1, ANO6, SENP5, DNMT1, HSPBAP1, RAB8A, LMAN2, SPART, HEG1, SRP72, RIPK1, TUBGCP2, TOMM70, PLEKHF2, EXOSC8, NUP210, NHERF1, UBAP2, MUC13, RAB7A, AASS, AATF, CHPF2, GPAA1, ATP13A3, PDIA5, GIGYF2, DNAJC19, FOXRED2, BZW2, DCAKD, ILDR1, MUC20, QSOX2, GCC2, TMED5, GGCX, ARL6IP6, BAG5, ADAM9, PSMD8, PRRC2B, SLC30A9, RNF168, ATP6V1A, NDUFAF2, GFER, UGGT2, LMLN, SLC25A21, TBKBP1, STOML2, UBAP2L, MYLK, GHITM, EXOSC5, ERGIC1, REEP6, CEP250, F2RL1, FBN2, RHOA, SEC22A, PRIM1, CDK5RAP2, FKBP15, CRTC3, NUP98, COL6A1, HYOU1, HEATR3, NLRX1, FASTKD5, RAB2A, SNX4, GCC1, PABPC1, FBN1, UMPS, PIGZ, MOV10, INTS4, TBCA, POGLUT3, PCSK6, COLGALT1, DLG1, PIGS, OSBPL11, PAK2, EMC1, HIGD2A, UBXN8, ZDHHC5, GOLGB1, THTPA, RAB1A, RTN4, GRPEL1, LARP4B, FBLN5, TRIM59, BRD2, PDE4DIP, ERLEC1, PTGES2, SRP54, CEP68, TOR1AIP1, IL17RA, ARF6, NRROS, MOGS, NUP62, ELOB, KALRN, GTF2F2, RAB10, CHPF, RAB5C, POFUT1, CSNK2A2, RNF41, HS2ST1, MARK1, WASHC4, PARP14, EXOSC2, DDX21, TMEM39B, ZNF318, NDFIP2, FYCO1, PITRM1, UPF1, NUP58, ACSL3, DDX10, ACADM, NDUFAF1, PRIM2, YIF1A, G3BP2, SLC30A6, NINL, FKBP7, HECTD1, PKP2, BRD4, EIF4H, TLE1, SELENOS, MYCBP2, SBNO1, CYB5R3, SLU7, ABCC1, FAM8A1, NIN, HOOK1, TM2D3, TNK2, RBM28, CEP112, GPX1

Column: mmc2.xlsx-ST5_353targets-ins-Unnamed_15
Genes (351): C1orf50, MELTF, TMEM97, ARL6IP6, RAB1A, ABCC1, ATP1B1, SEPSECS, REEP6, CDK5RAP2, NUP54, PIGO, SLC30A6, TAPT1, AP2M1, TYSND1, POR, NAT14, HIGD2A, POFUT1, ERP44, BCKDK, MRPS25, CEP135, TM2D3, EXOSC8, POLA2, ZNF148, ILDR1, RAE1, SRP19, PKP2, PSMD8, LMLN, TIMM9, MOV10, TIMM29, SLU7, FBN2, SRP54, PCSK6, TCF12, SNIP1, CRTC3, ADAMTS1, EDEM3, NIN, PLAT, CCDC14, RAB7A, G3BP1, SCCPDH, RAB14, RNF41, LARP7, CHMP2A, MFGE8, HS2ST1, ERMP1, NEK9, ATP5MG, AP2A2, GOLGA3, DRC9, AATF, TSLIG3A, LARP1, AKAP9, ELOB, MDN1, FASTKD5, ZNF503, RNF168, CEP68, PARP9, RTN4, TOR1AIP1, PDIA5, SENP5, DHODH, DCAKD, TBKBP1, SCARB1, NDUFB9, F2RL1, DLG1, SBNO1, TLR9, SPART, LMAN2, NOP16, CHPF2, NLRX1, ACSL3, USP13, THTPA, LARP4B, CEP250, TARS2, PABPC1, GNB1, PRKAR2A, AAR2, ERLEC1, RALA, PTGES2, PARP14, NARS2, SLC12A8, ACADM, MPHOSPH10, SLC25A21, HECTD1, PLD3, KALRN, TLE5, AASS, NOL10, ZYG11B, AP3B1, RIPK1, CHPF, RAB18, GPX1, NRROS, IMPDH2, GRPEL1, NGLY1, ERO1B, SEC22A, PITRM1, REEP5, NUP58, TOMM70, PPIL3, ERC1, MIPOL1, UGGT2, CCDC86, PIGZ, EXOSC2, GPAA1, RAB10, FAR2, HYOU1, MARK1, TUBGCP2, ZC3H7A, GGH, ADGRB1, ARF6, MARK3, SRP72, QSOX2, RAP1GDS1, GGCX, PDE4DIP, PRKACA, RAB2A, PCNT, SNX4, PRIM1, ALG5, FBN1, RDX, DPY19L1, PLOD2, NPTX1, AGPS, NPC2, FBLN5, ECSIT, TBK1, TMEM39B, DNAJC11, G3BP2, PMPCA, ZNF318, CLCC1, NUP62, TM4SF19, EXOSC5, GDF15, GHITM, SAAL1, ETFA, ADAM9, AKAP8, DNMT1, GLA, FKBP10, ACAD9, PIGX, PRKAR2B, RAB8A, MEPCE, FKBP7, CENPF, TOR1A, GCC1, RAB5C, DDX21, SUN2, TUBGCP3, CUL2, UBAP2L, PMPCB, RPL36, CSNK2A2, STOM, TFRC, WFS1, ERGIC1, EXOSC3, TIMM10B, SLC51A, NDUFAF2, EIF4H, RETREG3, NUP98, EMC1, NCBP2, MTARC1, IL17RA, PTBP2, ATP13A3, CD86, INTS4, STOML2, DCTPP1, TBCA, DCAF7, SLC30A7, CYB5B, TLE1, PTGS1, PVR, PLEKHA5, NEU1, GCC2, VPS11, PABPC4, YIF1A, HMOX1, GFER, ZC3H18, SIRT5, OSBPL11, BRD4, JAKMIP1, VPS39, MRPS27, SCAP, NUP88, FKBP15, UMPS, GTF2F2, MARK2, MYLK, DDX10, SLC27A2, SELENOS, TIMM10, ALG8, ATE1, EIF4E2, TNK2, COQ8B, TLE3, MTCH1, COLGALT1, NUP210, SLC44A2, FAM162A, CYB5R3, CIT, OS9, LRCH3, SIL1, COMT, GOLGB1, BAG5, TMED5, MOGS, UPF1, AUH, MUC4, CWC27, PLEKHF2, PRIM2, HOOK1, UBXN8, KPNA1, COL6A1, HEG1, NUP214, MIB1, MAP7D1, GORASP1, MUC13, RBM28, PUSL1, HEATR3, UBAP2, DNAJC19, BCS1L, ANO6, PAK2, PIGS, NDUFAF1, GOLGA7, NGDN, LOX, ITGB1, CSNK2B, WASHC4, MRPS2, SLC30A9, NHERF1, ITGB5, HSBP1, ALG11, FOXRED2, IDE, RHOA, JAK2, HSPBAP1, CEP350, FBXL12, SLC49A4, TRIM59, CEP112, PPT1, ATP6V1A, POGLUT3, FYCO1, FAM8A1, GNG5, CLIP4, BRD2, SMOC1, BZW2, NDFIP2, CNTRL, SIGMAR1, MUC20, MYCBP2, NINL, MAT2B, GIGYF2, ZDHHC5

Column: mmc2.xlsx-ST9_eQTL-MR-results-Supplementary_Table_9A_The_effects_of_whole_blood_transcripts_on_COVID-19_severity_with_suggestive_Mendelian_randomization_evidence_P_0_05_using_Genomicc_data
Genes (982): CFAP161, TOX4, KLHL24, HNRNPUL1, BRME1, IER3, SRP72, SKA2, PAFAH1B2, PDE1B, B3GALT9, CCR6, AIRIM, MROH7, TBC1D8, CBL, CCS, RBM45, CTSD, CSDC2, ZNF550, PPM1G, NOD2, GALK1, RCOR1, RDH13, CDC42SE2, LANCL2, VAMP4, DEPP1, MLLT11, IL7R, LRRC8B, TMEM222, ZNF335, S100A8, ARMC8, RINL, CLIP1, DNPH1, RGS6, ALDH4A1, ACOX1, REM2, AHI1, GUCA1B, RHCE, PIAS1, KCNH2, PDS5A, PLSCR3, SASS6, CCNE2, NRGN, EGLN3, SLC35A1, TDRD7, XRCC2, PRKAR2A, FAM219B, FANCG, AGRN, DNAH7, TTC23, ITPR3, UBE2M, MLF1, JUNB, SP100, ATP5MC3, MCOLN3, IGFBP4, PPP1CC, HSD17B13, FAM86B2, WDR6, PEF1, TUSC3, RELL2, CNPY3, CA4, H3C4, TPRA1, RHBDD2, VPS53, NEMP2, HIKESHI, LNX2, PIK3C3, IL4R, PRDX6, CLCN3, MGRN1, PDE6C, NAGA, ERCC6L2, CDCA7, LTV1, PI4K2A, PICK1, TRAPPC3L, MTHFSD, CUL2, PAICS, CCHCR1, AGPAT3, KCTD5, SARS1, TBX19, SHKBP1, DDX11, MPDU1, GGA1, DTX3, PLAAT5, FAM43A, PPP1R37, XKR8, PELI2, ALG3, NUP210, MPHOSPH6, RGS12, SMARCD3, BPI, DNAAF9, B3GNT8, UBXN2B, IL6R, CITED2, BICD2, SIRT3, CD300C, SERPINA1, LGALS1, MYO5A, PSMG3, NABP1, CD83, H2AZ2, PLTP, CRISPLD2, LMO4, TTC7A, SUPT7L, MTLN, SPHK1, THOC5, SLC26A5, UBAC2, NPTXR, CDK19, C19orf53, CACNG6, RUVBL1, LY9, DDHD2, MRPS23, KANK1, DUSP8, ACSL1, NFAT5, BMP1, ZCRB1, DPM2, MAPK8IP1, PARK7, ACOT11, GABARAPL1, SCAMP1, NAPEPLD, FEZ1, KRTCAP3, PRR7, SMG8, HSPH1, GNL3, SREK1IP1, JPT1, ARHGDIB, METAP1, MED24, TRPM7, DDB2, OBSCN, ADARB1, MEF2A, TLCD3A, SAMHD1, GPX2, USP3, FGD6, ELOVL5, CCDC122, CLEC2L, ATP6V0A1, SAYSD1, PVALB, ACP2, SCRN1, WASHC5, JKAMP, WAC, ANO8, SNX14, TESK2, PPP2R2A, SCYL1, HHIPL1, SNTG2, TANK, SMIM12, PPHLN1, LASP1NB, ARL2BP, SYT3, NAMPT, ESD, BSCL2, FN3K, TLN1, INMT, NUP210L, GCA, HLA-DRB5, PPBP, ZNF420, P2RY12, PSME3IP1, CCR3, PKHD1L1, KIF1B, DCAF11, CEP83, C2orf76, KLHL14, G3BP2, AKAP6, GIMAP8, SRD5A3, MYADM, SELP, SFRP5, RNF39, NPEPPS, SLC4A11, CRBN, LRRK2, SLC24A4, SLC35A4, MARCHF7, PRDM5, TTC9C, GXYLT1, C16orf54, HYAL3, UCHL3, GSPT1, KY, TMA7B, TP53I3, TMEM40, TSPAN31, MYL4, TRIM64B, CHAF1B, KSR1, PAQR3, ZNF665, TMEM217, CTBP1, ATF4, TUBB6, H2BC4, PIGS, CDH1, PLPP1, FN1, PMEPA1, C1orf122, LILRB4, NSMCE2, XRCC1, PLEKHM1, MSH3, PKD1L1, RCC1, NAB1, ARPC4, CHST8, CCDC93, TP53, PLCB1, SPNS2, UBASH3A, BIN1, ATP5MK, UBXN7, ADD1, DHRS7, PSMC5, UBC, GOLGB1, ADPRHL1, ALKBH2, BBS5, ATXN7L2, TMEM183A, FLVCR2, CC2D2A, NCAM1, GOLGA7, NDUFAF1, ATP9A, RFTN2, HVCN1, NEIL2, DENND1A, SEL1L, CTNNB1, DUS3L, ADORA1, GYPE, MON1A, SLC25A15, NKIRAS1, TRAPPC11, PPP1CB, SEC24B, EFHD1, SPCS2, KLF6, POLR2J, GSS, COPA, CA11, LPXN, PSMD13, PTCRA, PTPDC1, SENP6, CAPRIN1, PLS1, ALG10B, RPS6KL1, ALDH5A1, C1orf115, PITPNB, REXO5, NDUFAF4, RORC, ARPC1B, MRPS25, SKIC8, ATXN7L3B, PYHIN1, CRKL, CFAP92, ZDHHC8, MBD4, RNF5, PPP4R4, WSCD1, RREB1, RPL9, SLC30A9, NAPSA, EFNA5, GALNT14, DCAF8, OR10AD1, ILF3, RNASEH2B, QDPR, RMC1, IBA57, CSTF1, RNFT2, ZNF345, ASCL2, DNM3, VENTX, APOA2, PSIP1, EYA2, MGST3, HOPX, NEXN, RBM17, MMACHC, C15orf40, ERCC4, TRIB2, TFRC, DCPH1, SHE, SLC39A14, GTF2E2, LRRK1, FIGNL2, NEU1, RNF121, GEMIN7, TMEM120A, ZNF140, OTUB1, PTRH2, NMI, TMEM181, ASAP3, ESS2, ENC1, RCN1, CELF2, PSD3, RSRP1, LAMA5, GALNT10, AQP10, LRSAM1, TMEM132D, TTC5, MRPS18A, PBX2, FAM193A, NIT1, DYRK1B, BNIPL, CLUH, CTSZ, CDC37, SNX27, AXIN2, LXN, SMAD3, RPGRIP1, FAM209B, AUTS2, ZDHHC17, HLCS, MGST1, MARS2, MCCC1, MANEA, YPEL3, SCARA5, POP7, SPATA32, KGD4, EED, UBE4B, CD72, GPSM2, DSC1, CREM, HAP1, DPP9, RRAGD, DHRS13, NPAT, CRACR2B, PTDSS2, RASGRP3, MROH8, ALDH6A1, MAP2K4, AKAP9, CEACAM1, CNN3, IGFBP7, C1orf216, RNF181, RPL17, BAK1, PDCD1, YEATS2, ATP13A4, LMO7, YIPF4, UBR1, TPGS2, ZFP14, RMI1, PGF, PROX2, M1AP, SCRN2, ITK, VPS37A, TAPBPL, TPRG1L, NRF1, COMMD7, EXOC3, EPHX4, TSEN54, NEURL1, PON2, ELANE, ANXA4, ATXN7, CCNB1, TOGARAM2, CD34, SLC36A4, UAP1, AGFG1, USP1, EPHB1, MCUB, TICAM1, MYO7A, NACA, GDF11, TRPC3, CHMP2A, NIBAN2, PWWP2A, TBC1D23, ETF1, TPR, CCDC138, DGKZ, EDN3, AIMP1, TENM4, TP53BP2, VPS26B, CLPX, PGAM1, NHERF1, ZNF292, GLT8D1, SLC29A1, TARBP1, PDLIM1, LRCOL1, NKD1, ANKRD33B, RCVRN, MPO, HERC6, TBXAS1, SCGB1C1, QPCT, C9orf72, RAPGEF6, DRD4, HECW2, PPP1R16B, GTF3A, GPR146, TLE3, ZFAT, TM9SF4, PIM1, RNH1, CRTAP, IRF8, XKR3, TNFRSF11A, CACNA1E, LGALS3BP, PHLDA3, DUSP4, AMPH, CCR1, ADGRG6, CRK, SEZ6L, NTNG1, GUCY1A1, PHF21A, GPAT2, C4A, USP53, MECOM, FCGR2A, INCENP, SMIM20, ERICH1, IFI16, COX6B1, DOK6, PARP3, LZTFL1, RETREG3, SMAD4, CYBRD1, CASP8AP2, TENT5A, ZSCAN32, NRN1, DMRTC2, TPD52L2, NUDT5, HLA-DOA, CCDC107, C4B, ZNF530, EBF4, SPDL1, TRABD2A, PSMD5, ZNF341, ICAM3, LDLRAP1, RBCK1, TMEM88, ALDH9A1, CDC20, ARHGAP42, MCTP2, TNXB, ZNF660, ZNF439, SETD4, RNF122, GLS2, LITAF, CDK17, AFDN, B4GALNT4, NDUFAF6, RPL31, MSTO1, RABL2B, PNPT1, MYO15A, TSLIG3A, ARHGEF19, DEF6, VN1R1, CDKN2A, MCFD2, APOM, CD44, GPER1, DPY19L4, SOX15, MNDA, SLC25A16, KARS1, KLHDC9, ALDH8A1, MALSU1, TRIM28, ICE1, CA8, WDSUB1, CACNA1I, AGER, BAG3, NDUFB6, HNRNPUL2, CACNB3, UBE3C, ZSCAN22, NDUFAF5, RPS19, MAP3K4, TRIM41, PTGES3, FLOT2, SYN3, ADGRE2, SOX6, LEAP2, MICALL1, NR2C1, LOC124903372, PPOX, ABLIM3, POLR3G, CCDC170, TENT4A, CEP70, CTDSPL, ARHGAP27, ZSCAN18, AZIN2, SNX17, GBA2, ST3GAL4, EIF3E, B3GNT5, OAZ3, REPIN1, VAPA, ZNF517, PTX4, CYP21A2, TOPORS, TENT4B, VWDE, YWHAH, MSANTD4, CACUL1, CXCR6, CLDND1, THOC7, FAM171A1, CEACAM6, TNK1, ABCC10, PTBP3, KCNA2, CRYBG1, TBCK, CCDC171, CCNYL1, SLC61A1, S100B, POLR1E, SUPT4H1, C22orf39, HS1BP3, GPR15, COL15A1, RAB24, C2orf42, GTPBP2, MFSD6, BTBD7, MYCT1, NANOS3, SHLD3, ZNF441, NEK4, LY6G5C, KCNC3, TMED9, DAG1, GPN1, ZNF138, PWWP3A, ANKMY2, SGPL1, GNA15, TEK, FCRL5, CYB5R4, MRPL58, SPART, FAM86B1, VMA12, SLC2A11, TFF3, CLEC11A, ZNF19, AKR1C4, NOPCHAP1, TRMT2A, TFB2M, SUCO, LOC124906010, RTL6, HDHD3, BTG2, RALY, BCL2L15, NENF, ATP1A4, ZNF34, PATJ, HSP90AA1, CD79B, DHRS4, EFL1, H3-3B, TNF, TSPAN3, KRT5, LDLR, ZNF510, ATF6B, CD244, STAT5A, YWHAE, UBB, AKAP13, EBAG9, ZNF669, GCLC, ZMYM4, C1orf159, MCM3AP, TKT, ARHGEF3, PTGR1, MTF1, LRP6, ZNF791, CCDC141, PLEKHG2, EIF2B2, TANC2, STK31, CAMK1D, RWDD4, FAM170B, SLC19A2, FAM50B, U2AF2, SYNM, KLHDC8B, DIAPH1, SGIP1, TYMP, UNC13D, VWCE, TRIM5, ITPK1, TRIM32, DENND1B, ESPN, TBC1D10A, PALD1, KRTAP29-1, LGALS9C, DBT, MAPK11, ALDOC, SBNO2, FAH, FGL2, ADAMTS8, DIABLO, MITF, MBNL1, RNF114, ENTPD5, RRBP1, FHL1, RBM47, KISS1R, PLOD2, PADI4, GSTO1, MYLK4, FXR2, BAZ2A, MARK4, ZNF473, TSC1, TMT1B, FAF2, SPRY1, PMPCA, FCER1G, SUSD2, OPLAH, UBAC1, MARCHF1, MAPK9, PRSS33, RAD51B, ASH2L, EFCAB12, GNG11, STK36, DGKE, PAAF1, MRPL48, DYRK1A, PALS2, TIAL1, VCL, AP1M2, FAM221A, C5orf63, TFIP11, FERMT3, FGFBP2, COA4, EIF2A, MRPL52, LGALS12, CLEC1B, SPMIP8, FBXW2, LRFN2, EGFL8, SEC16A, SMAD5, ICAM5, USP31, ENDOV, TMEM273, PEA15, GNG2, WDR77, YES1, TAFA1, AK4, PGAP2, ERV3-1, TLE2, TOPBP1, CAVIN2, PIK3AP1, DLK2, PIP5K1A, STBD1, RALB, SLC4A10, REST, TMEM59, FAM194C, PDGFC, KDM1A, PLXNB2, ZFYVE27, SLC38A12, FHOD3, HMGXB3, FBXO45, RCOR3, VKORC1L1, HAUS8, CYTH4, TCEA2, MLC1, RAB27B, ZNF329, ABCA5, C19orf25, PLB1, MARCHF3, PSMD3, SRPK1, PTPRJ, USP4, TMEM237, MORC2, GTF2H2C, FCF1, IFFO2, FBXW8, NUDT12, TMPPE, EXOSC5, CPOX, RARS2, NUDT7, GFUS, GAB3, LRP3, ZBTB7B, RSPO4, H1-10, GNB4, BUD31, SIRT2, CCNG1, KLC3, TSSK4, RAB19, AHSA1, PRSS35, NUBPL, GZMK, AMD1, CYREN, TIMCC, EFCAB8, HUS1, RGS16, GPR161, LPCAT3, ADAMTSL2, PABPC1, TRMT112, ZNF491, SSR1, PHYKPL, SEMA3A, MYOM1, MMP8, UFD1, TIGAR, NHLH1

Column: mmc2.xlsx-ST9_eQTL-MR-results-Unnamed_1
Genes (988): GOLGA7, PLAAT5, DBT, VMA12, DHRS13, TSPAN3, PEF1, THOC5, SYNM, TMEM181, CAPRIN1, TOPBP1, SCYL1, RABL2B, PHF21A, MITF, WDR77, PPP2R2A, PDE1B, C19orf25, NIT1, C2orf76, ZNF530, ZSCAN22, FAM43A, RBM47, ABCA5, HNRNPUL2, MGST3, TSC1, UBXN7, ANXA4, ENTPD5, ALDH5A1, RBM17, GPR161, CLEC1B, CDKN2A, AUTS2, PABPC1, GNL3, RWDD4, C4B, TPD52L2, SEL1L, RPS6KL1, GCLC, EBF4, CTSZ, MGRN1, H3C10, CCS, LITAF, RHCE, BTBD7, FAM194C, DIAPH1, RNF121, TP53, INMT, IL6R, ZNF517, OAZ3, PKD1L1, ZNF491, WSCD1, CACNG6, ARHGEF19, TFIP11, ESD, FN3K, FAM86B2, TANK, MPHOSPH6, SPDL1, LZTFL1, PADI6, SLC25A15, NPTXR, BRME1, RINL, CA4, SUSD2, ATXN7L2, SMAD4, SETD4, LGALS1, ALDH4A1, SCGB1C1, GPR146, SNX17, KGD4, PPHLN1, FHL1, METAP1, UBAC2, SMG8, IFI16, PTBP3, U2AF2, RPS19, XRCC1, DUSP8, PDLIM1, SNTG2, FAM50B, RSPO4, PTGR1, UBC, TOPORS, FBXW2, TFF3, RFTN2, PPM1G, CHMP2A, TP53I3, USP3, MANEA, PHYKPL, SASS6, NHLH1, UAP1, PALD1, COL15A1, REPIN1, USP53, ARHGDIB, FCRL5, CCNYL1, MARS2, SNX14, VAPA, NDUFB6, CCR1, ZSCAN32, PMPCA, STK36, ANKRD33B, IL4R, MCM3AP, LPXN, GPN1, ARMC8, ACSL1, PSIP1, XKR8, TNK1, PHLDA3, DSC1, MCTP2, CLEC11A, MSTO1, CA11, TRPM7, DTX3, ZCRB1, EBAG9, TBXAS1, CDK17, C1orf122, SPRY1, BAK1, EFNA5, PROX2, AATF, TRABD2A, H2AZ2, RCOR3, JUNB, FAM86B1, CHAF1B, NEIL2, GXYLT1, ALDH9A1, PTDSS2, CCNG1, TIAL1, AMD1, ABLIM3, BUD31, LRRK1, PLB1, RGS16, HOPX, FAM193A, KLF6, PATJ, DPP9, MYO7A, DUS3L, MFSD6, LRRC8B, DEF6, OBSCN, ZNF669, ITPK1, IBA57, TYMP, ZFYVE27, SLC35A1, NOPCHAP1, TSPAN31, TNFRSF11A, CLDND1, CD244, ZNF19, M1AP, ICE1, SFRP5, XKR3, GTF3A, RBM45, BAZ2A, CCR3, LGALS9C, GABARAPL1, CNPY3, SERPINA1, TENM4, RORC, THOC7, NENF, HDHD3, CAVIN2, ENC1, DPY19L4, NKIRAS1, SUPT7L, LDLR, PIP5K1A, BICD2, ELANE, KIF1B, UNC13D, NPAT, NDUFAF5, SRP72, ALG10B, MMACHC, FCF1, LPCAT3, MAPK9, PIK3AP1, PSMC5, PPP1R37, KY, MRPL52, WDR6, PTGES3, PGF, COPA, PEA15, MARCHF1, SOX15, RNH1, LILRB4, MNDA, GNG11, CRKL, MROH7, FAM219B, NRGN, ADAMTSL2, NAGA, BIN1, NAMPT, ADORA1, DCPH1, TBCK, SRD5A3, BAG3, TMEM183A, TRIB2, AZIN2, NCAM1, FAF2, EIF3E, TMEM237, TUBB6, LANCL2, CITED2, VPS37A, ATP13A4, NPEPPS, UCHL3, MAPK11, ATP5MC3, TTC9C, CEACAM1, ESPN, RAB24, SPHK1, RALB, USP4, FERMT3, NEU1, PLPP1, SRPK1, CCDC107, CSTF1, VKORC1L1, SCO2, SHKBP1, LGALS3BP, UFD1, YIPF4, PTRH2, SEC24B, SGIP1, CCDC122, CBL, PIAS1, BSCL2, CD300C, PSME3IP1, VCL, PARK7, FEZ1, ATP9A, ARPC4, NAPSA, RPL9, CCDC138, REST, TTC5, CDC20, CDCA7, TBC1D8, SCRN2, TEK, SUPT4H1, EFCAB12, KDM1A, DIABLO, DLK2, PLEKHM1, PDS5A, ZNF473, RNASEH2B, SP100, CD79B, TRAPPC11, TAPBPL, ADGRG6, SOX6, DYRK1B, CRK, MAP3K4, HLCS, MYL4, AP1M2, C9orf72, TOGARAM2, ADAMTS8, IGFBP4, BCL2L15, H4C4, H3C4, CASP8AP2, HMGXB3, ACOT11, SLC35A4, CYP21A2, COX6B1, MTHFSD, DDHD2, DENND1A, RNFT2, PRSS35, NACA, WDSUB1, PAFAH1B2, GDF11, KLHDC8B, MORC2, S100A8, HS1BP3, FAM209B, ARPC1B, TRIM32, STBD1, DEPP1, NUBPL, ICAM3, PNPT1, PLCB1, PPOX, TMEM222, USP31, CD34, CCDC170, KCNH2, KRTCAP3, ZNF341, GOLGB1, C2orf42, GPX2, SIRT3, C15orf40, LNX2, C1orf115, PIK3C3, ERV3-1, RNF5, PLOD2, SCRN1, GEMIN7, TRPC3, DUSP4, YEATS2, PON2, COA4, CTSD, ALDH6A1, ARL2BP, ESS2, GSPT1, PKHD1L1, CCDC171, NAB1, GALNT14, FBXO45, PSMD13, PLEKHG2, HAP1, GZMK, HNRNPUL1, CFAP161, TMEM120A, NDUFAF4, TICAM1, RELL2, CYB5R4, STAT5A, TRIM28, MBD4, AFDN, CTBP1, NDUFAF1, EGLN3, C19orf53, TESK2, CYTH4, RCN1, AMPH, ITPR3, GTF2H2C, KCNA2, RCOR1, AGPAT3, C5orf63, ACOX1, GNA15, ALDOC, LXN, WAC, GSTO1, CC2D2A, NHERF1, SPNS2, MYOM1, NAPEPLD, ZSCAN18, PAAF1, FAH, C16orf54, TPR, CACNB3, ACTL10, ADPRHL1, RGS12, IFFO2, PSMD3, ADARB1, GSS, LEAP2, PGAP2, SELP, CRTAP, AKR1C4, MSH3, PVALB, LRP3, POLR2J, TOX4, PAICS, EGFL8, IER3, CCDC93, LTV1, CPOX, TMED9, ATXN7, CCNB1, PELI2, UBAC1, RPL17, OTUB1, PITPNB, GGA1, CACUL1, DCAF8, MON1A, LRCOL1, SGPL1, LRSAM1, SCAMP1, GIMAP8, TTC23, TBX19, TRIM5, ZNF439, ZFP14, VWCE, PIGS, TM9SF4, GNG2, FLVCR2, CD72, LDLRAP1, ZNF550, TBC1D23, LRP6, RRBP1, MLF1, LMO7, HSPH1, GPR15, PPP4R4, KCTD5, RALY, DNM3, AHI1, PDGFC, AKAP6, MCOLN3, CDH1, NANOS3, EDN3, SYT3, GCA, RGS6, GPER1, RDH13, B3GNT5, MYADM, SLC26A5, CFAP92, KSR1, RPL31, FIGNL2, SNX27, FLOT2, ATP5MK, JPT1, RAPGEF6, QPCT, ZBTB7B, LY6G5C, ZDHHC8, ASAP3, RAD51B, VPS53, P2RY12, PTX4, MGST1, TBC1D10A, EPHB1, DGKK, CAMK1D, RNF39, CDC42SE2, ZFAT, PIM1, ALKBH2, BTG2, HLA-DRB5, ST3GAL4, HERC6, SHE, RNF122, CCNE2, CHST8, KRT5, ITK, FXR2, RNF181, CTNNB1, RASGRP3, NUP210, DHRS4, AXIN2, GTF2E2, ZNF138, CUL2, PYHIN1, KLHDC9, TDRD7, TNXB, RMC1, RNF114, EYA2, TMT1B, EXOC3, MTF1, SPMIP8, CA8, ATF6B, NR2C1, SLC19A2, APOA2, ANO8, TFRC, ZNF292, DGKE, RTL6, S100B, EIF2A, PDE6C, MRPS23, UBASH3A, DNPH1, UBB, NFAT5, PBX2, ARHGAP42, FANCG, IL7R, MALSU1, MAPK8IP1, GAB3, YPEL3, TPRG1L, TSLIG3A, KRTAP29-1, LAMA5, CCR6, HIKESHI, SBNO2, MPO, OR10AD1, RHBDD2, ELOVL5, ZNF345, POLR1E, HLA-DOA, BMP1, TCEA2, NEK4, GPAT2, PI4K2A, RPGRIP1, MCUB, C4A, YWHAH, PTCRA, CLEC2L, HYAL3, HECW2, ARHGAP23, TRMT112, MYO5A, PLSCR3, POLR3G, IGFBP7, PGAM1, SREK1IP1, GFUS, SUCO, PSD3, LYPD4, SLC29A1, GALNT10, MTLN, CEP83, ZNF140, TMEM132D, MEF2A, B4GALNT4, COMMD7, UBXN2B, VAMP4, PARP3, CDK19, SLC24A4, ATXN7L3B, G3BP2, SMIM12, C1orf216, CDC37, SENP6, ADD1, EIF2B2, NEXN, IRF8, TP53BP2, KARS1, DDX11, CCL4, FGD6, NIBAN2, ERICH1, SIRT2, PADI4, RCC1, MICALL1, CLPX, MARK4, TMEM40, DNAAF9, PPP1CC, NSMCE2, TSSK4, UBE2M, ILF3, EXOSC5, TFB2M, VN1R1, MRPS25, FBXW8, SHLD3, PPP1CB, EFCAB8, H1-10, JKAMP, CXCR6, REM2, CLCN3, ABCC10, MSANTD4, ARHGAP27, TANC2, TLE2, AGRN, AIMP1, ZNF660, AQP10, PLTP, NUDT7, ZNF665, CRBN, RETREG3, TUSC3, FCER1G, HUS1, TPRA1, PAQR3, SYN3, GUCY1A1, MPDU1, MAP2K4, TSEN54, ZDHHC17, MRPL58, TPGS2, SAMHD1, ADGRE2, CNN3, TRIM64B, CRISPLD2, LASP1NB, KLC3, AHSA1, MYO15A, ATP1A4, DMRTC2, APOM, MCFD2, RAB27B, KANK1, LMO4, ARHGEF3, RBCK1, LRRK2, ALG3, SPCS2, SLC2A11, BPI, NRN1, FGL2, B3GALT9, ERCC4, RCVRN, DENND1B, SLC25A16, CELF2, SLC61A1, DDB2, TTC7A, HSP90AA1, SEC16A, MED24, SMAD3, ETF1, KLHL14, SLC30A9, ALDH8A1, DAG1, QDPR, ERCC6L2, SAYSD1, PPP1R16B, TMEM217, SPART, AIRIM, CSDC2, TENT5A, SLC4A11, CYREN, FHOD3, NMI, AGFG1, SMIM20, CD83, CREM, ZMYM4, NOD2, BNIPL, CTDSPL, TMEM59, AKAP9, ZNF791, SPATA32, EED, XRCC2, TENT4B, MRPL48, GLS2, GLT8D1, AGER, YWHAE, MARCHF3, VENTX, SLC4A10, MARCHF7, UBE3C, KLHL24, TLCD3A, PLA2G2C, REXO5, HHIPL1, PTPRJ, SEMA3A, SSR1, SCARA5, DRD4, GBA2, ASCL2, PLXNB2, MROH8, H2AC15, ZNF441, UBR1, PWWP2A, TRAPPC3L, TMEM273, UBE4B, PMEPA1, TRMT2A, LY9, GUCA1B, CEACAM6, ATP6V0A1, BBS5, USP1, RREB1, VWDE, PLS1, KCNC3, MYCT1, ZNF34, AKAP13, TARBP1, H3-3B, NUDT5, FN1, POP7, C1orf159, TMPPE, PRDM5, RARS2, ASH2L, C22orf39, TMEM88, CACNA1E, ICAM5, TKT, NABP1, PSMD5, ZNF420, MYLK4, ANKMY2, GPSM2, NEMP2, GTPBP2, MRPS18A, NUP210L, NRF1, HSD17B13, SLC39A14, NUDT12, HVCN1, PICK1, NDUFAF6, AK4, GYPE, CRYBG1, H4C5, TIGAR, FGFBP2, YES1, DNAH7, LGALS12, ZNF335, RUVBL1, NEURL1, TIMCC, PSMG3, TRIM41, DHRS7, INCENP, EPHX4, ACP2, CRACR2B, FAM170B, GNB4, TLN1, PTPDC1, EFL1, MLC1, KISS1R, RAB19, PRDX6, CYBRD1, CLUH, CCDC141, MECOM, SKIC8, FAM171A1, SKA2, MMP8, DPM2, SLC36A4, OPLAH, NTNG1, ZNF510, PRKAR2A, PDCD1, RMI1, ENDOV, WASHC5, HAUS8, DCAF11, CLIP1, MCCC1, TENT4A, CACNA1I, TAFA1, SLC38A12, DOK6, VPS26B, PRSS33, NKD1, SMAD5, LRFN2, GALK1, PRR7, EFHD1, ATF4, STK31, TNF, SEZ6L, DGKZ, RSRP1, FCGR2A, CD44, RRAGD, CEP70, PPBP, ZNF329, TLE3, SMARCD3, B3GNT8, MBNL1, CCHCR1, DYRK1A, MLLT11, FAM221A

Column: mmc2.xlsx-ST9_eQTL-MR-results-Unnamed_11
Genes (20): IBA57, DTX3, KSR1, EYA2, ZNF138, CRISPLD2, MMACHC, TPGS2, PI4K2A, C22orf39, NRN1, HERC6, CDKN2A, GLS2, NKD1, FCF1, VAMP4, MCCC1, TRAPPC3L, CYBRD1

Column: mmc2.xlsx-ST10_MR-353-targets-Supplementary_Table_10A_The_effects_of_353_targets_on_COVID-19_severity_with_suggestive_Mendelian_randomization_evidence_P_0_05_using_HGI_data
Genes (37): STOM, GPX1, TFRC, NHERF1, NUP210L, PIGS, RETREG3, TSLIG3A, EXOSC5, AP3B1, PMPCA, NDUFAF1, GOLGB1, ALG11, SENP5, PABPC1, PLOD2, G3BP2, NEU1, NIN, TLE3, FAM162A, TIMM10B, SPART, GGCX, AKAP9, CHMP2A, NPC2, GOLGA7, PRKAR2A, SLC30A9, SRP72, CUL2, ABCC1, GOLGA3, MRPS25, AATF

Column: mmc2.xlsx-ST10_MR-353-targets-Unnamed_1
Genes (36): ABCC1, PABPC1, NDUFAF1, EXOSC5, PMPCA, SENP5, TLE3, TFRC, PLOD2, G3BP2, GGCX, NPC2, RETREG3, PIGS, SLC30A9, TSLIG3A, GOLGA3, NIN, GOLGB1, ALG11, FAM162A, GOLGA7, SRP72, NUP210L, GPX1, AP3B1, CUL2, MRPS25, NHERF1, CHMP2A, STOM, TIMM10B, SPART, NEU1, AKAP9, PRKAR2A

Column: mmc2.xlsx-ST11_Coloc-bidirect-MR-Supplementary_Table_11A_Single_trait_colocalization_result_of_protein_experssion_of_the_six_protein_targets_on_COVID-19_severity_using_PWCoCo
Genes (6): ICAM1, SERPINA1, ENTPD5, ICAM5, OAS1, FCRL3

Column: mmc2.xlsx-TableS12_MR-PheWAS-results-Supplementary_Table_12A_The_phenome-wide_Mendelian_randomization_results_for_the_6_prioritised_protein_targets
Genes (102): ENTPD5, DPY19L1, NINL, STOML2, TARS2, NDFIP2, PMPCA, ADAMTS1, GOLGA7, NEU1, TLE1, MYLK, PTGS1, ERP44, DCTPP1, FBN1, CRTC3, PDIA5, NUP62, TBKBP1, ATP1B1, AKAP9, FAM162A, GCC1, WFS1, ITGB5, BRD2, EXOSC2, PABPC4, STOM, SERPINA1, PARP14, FCRL3, CEP68, ZDHHC5, PARP9, SUN2, SELENOS, ERO1B, FAR2, PLD3, PPIL3, PPT1, OS9, G3BP1, TBCA, MIB1, NGDN, DCAKD, SCAP, GDF15, GPX1, HMOX1, RAB14, TFRC, LOX, ICAM5, CD86, TRIM59, CSNK2B, COL6A1, DHODH, SLC51A, AP3B1, OAS1, PDE4DIP, JAK2, ICAM1, PRIM1, CUL2, EXOSC5, GOLGB1, ANO6, RBM28, PRKAR2B, ETFA, POR, NPC2, COLGALT1, MARK3, SRP19, BAG5, SNIP1, BCKDK, AP2M1, PIGZ, IMPDH2, LMAN2, PTBP2, PUSL1, QSOX2, TLR9, NARS2, KPNA1, PLOD2, SBNO1, SIRT5, ATE1, TIMM29, MARK2, PCSK6, ECSIT
